Source: Rummagene, which extracts columns of genes from supplementary tables. Genes are given as human symbols even where the study used another organism, and not in the table's order.

Genes (74): TNXB, PLTP, ZNF784, CFH, SERPINC1, C3, CP, APOA1, OGN, CHST14, HTRA1, SERPINA1, POSTN, CLEC3B, CILP, GDF10, SERPINA3, TNFRSF11B, NCF2, IL6, SERPING1, VASN, VCAM1, CCL11, TTR, ITIH1, COL6A1, LUM, SERPINE2, HOXD3, CCDC85C, ABI3BP, COL9A1, ECM2, OMD, GC, HRG, THBS1, MGP, MMP13, KCNB2, LGALS3BP, AHSG, CD44, UCMA, HPX, HAPLN1, KLF2, A1BG, COMP, SPARC, ITIH4, IGFBP4, WBP1, SERPINF1, KRT1, ECM1, APOA4, SPARCL1, CRLF1, TOR1AIP2, SLC11A1, KNG1, HP, FETUB, PCOLCE, S100A6, A2M, IGFBP6, KCNJ6, LMNA, BGLAP, LEP, C1S
Column: 41598_2017_195_MOESM2_ESM.xls-Hoja1-Unnamed_2
Caption: array composed of 174 different antibodies targeting 78 different proteins (Array 1, Supplementary Table **S1**)  Supplementary Table 1

Genes (70): CLEC3B, PLTP, A2M, TNXB, ITIH4, KRT1, KLF2, IGFBP4, GC, LMNA, KCNB2, POSTN, ITIH1, ABI3BP, BGLAP, CCL11, THBS1, CD44, SERPINC1, TNFRSF11B, NCF2, KCNJ6, OMD, MGP, C1S, TTR, COL9A1, OGN, UCMA, FETUB, SERPINE2, LEP, CP, CILP, PCOLCE, CFH, IGFBP6, IL6, COMP, HP, WBP1, APOA4, ZNF784, ECM1, HAPLN1, HRG, CRLF1, C3, HOXD3, LUM, MMP13, SERPINF1, SERPING1, VCAM1, SPARC, HTRA1, APOA1, SPARCL1, S100A6, ECM2, SLC11A1, SERPINA3, HPX, COL6A1, LGALS3BP, VASN, SERPINA1, CCDC85C, A1BG, CHST14
Column: 41598_2017_195_MOESM2_ESM.xls-Hoja1-Unnamed_4
Caption: array composed of 174 different antibodies targeting 78 different proteins (Array 1, Supplementary Table **S1**)  Supplementary Table 1

Genes (32): S100A6, MGP, SLC11A1, KCNB2, C3, IGFBP6, HTRA1, CHST14, LEP, SPARC, SERPING1, SPARCL1, APOA4, CFH, UCMA, ITIH1, ITIH4, C1S, ECM1, MMP13, LMNA, SERPINC1, APOA1, CD44, CCDC85C, BGLAP, SERPINA3, COMP, FETUB, COL6A1, IGFBP4, PLTP
Column: 41598_2017_195_MOESM3_ESM.xls-Hoja1-Unnamed_2; 41598_2017_195_MOESM3_ESM.xls-Hoja1-Unnamed_4
Caption: comprising a total of 79 antibodies targeting these 34 proteins (Array 2, Supplementary Table **S2**)  Supplementary Table2

Genes (27): SERPINA3, ITIH1, KCNB2, MMP13, APOA4, MGP, COL6A1, CFH, FETUB, ITIH4, ECM1, UCMA, LMNA, BGLAP, LEP, APOA1, PLTP, COMP, SERPING1, CCDC85C, IGFBP6, SLC11A1, HTRA1, C1S, CHST14, SPARC, C3
Column: 41598_2017_195_MOESM6_ESM.xls-absb_OA_vs_RA_3_análisis_txt-Unnamed_1
Caption: (Fig. 5A). The predicted biological roles of these proteins are represented in Supplementary Table **S5**  Supplementary Table 5

Genes (8): CFHR1, SERPINA3, SERPING1, CFH, C3, C1S, ITIH4, SLC11A1
Column: 41598_2017_195_MOESM6_ESM.xls-absb_OA_vs_RA_3_análisis_txt-Unnamed_6
Caption: (Fig. 5A). The predicted biological roles of these proteins are represented in Supplementary Table **S5**  Supplementary Table 5

Genes (5): SPARC, ECM1, UCMA, BGLAP, MGP
Column: 41598_2017_195_MOESM6_ESM.xls-absb_OA_vs_RA_3_análisis_txt-Unnamed_7
Caption: (Fig. 5A). The predicted biological roles of these proteins are represented in Supplementary Table **S5**  Supplementary Table 5

Genes (6): COL6A1, MMP13, ITIH1, CHST14, HTRA1, COMP
Column: 41598_2017_195_MOESM6_ESM.xls-absb_OA_vs_RA_3_análisis_txt-Unnamed_8
Caption: (Fig. 5A). The predicted biological roles of these proteins are represented in Supplementary Table **S5**  Supplementary Table 5

Genes (5): CCDC85C, LMNA, IGFBP6, FETUB, KCNB2
Column: 41598_2017_195_MOESM6_ESM.xls-absb_OA_vs_RA_3_análisis_txt-Unnamed_10
Caption: (Fig. 5A). The predicted biological roles of these proteins are represented in Supplementary Table **S5**  Supplementary Table 5

Genes (29): CHST14, CFHR1, CFH, MMP13, SPARC, IGFBP6, FETUB, UCMA, APOA1, S100A6, LMNA, ITIH4, LEP, C3, BGLAP, COMP, C1S, KCNB2, SERPING1, COL6A1, CCDC85C, ECM1, PLTP, HTRA1, APOA4, MGP, SERPINA3, ITIH1, SPARCL1
Column: 41598_2017_195_MOESM5_ESM.xls-Hoja1-Unnamed_1
Caption: two of these 30 also modulated between OAs and Controls (Fig. 1, Supplementary Table **S4A**)  Supplementary Table 4

Genes (32): SERPINA3, MGP, C3, UCMA, IGFBP6, SERPING1, IGFBP4, S100A6, MMP13, SERPINC1, CFHR1, APOA4, CCDC85C, COMP, PLTP, CFH, ECM1, BGLAP, CHST14, KCNB2, HTRA1, SPARC, APOA1, ITIH1, C1S, FETUB, SPARCL1, LEP, COL6A1, LMNA, CD44, ITIH4
Column: 41598_2017_195_MOESM4_ESM.xls-Hoja1-Unnamed_1
Caption: the results were confirmed using this new array in the screening set (Supplementary Table **S3A**)  Supplementary Table 3

Paper: PMC5427840
